Paper: PMC10533896
Gene lists read by software from the paper's tables and supplementary files (Rummagene). Names were converted to human gene symbols, whatever the organism studied; row order is not kept.

Column: 41598_2023_43218_MOESM2_ESM.xlsx-Table_S3-Unnamed_4
Caption: Current Data. The CSE1L and RBL2 gene expression was extracted from the database (Tables **S1**)  Supplementary Tables
Genes (8): CDKN1A, INCENP, PLK1, NUSAP1, AURKA, CSE1L, MKI67, BBC3

Column: 41598_2023_Article_43218.nxml--Unnamed_0
Caption: RB-DREAM pathway, we analyzed TCGA database for genes that negatively correlate with RBL2 and CDKN**1**  Pearson coefficient between CSE1L and genes of interestp53 WTCSE1LAURKAAURKBBUB1BUB1BCCNA2CCNB1CCNB2CDK1PLK1PLK4RB1RBL1RBL2CDKN1A
Genes (15): PLK1, BUB1B, BUB1, RBL2, RBL1, CCNB1, RB1, PLK4, CSE1L, AURKA, CCNB2, CDK1, AURKB, CCNA2, CDKN1A
